Source: Rummagene, which extracts columns of genes from supplementary tables. Genes are given as human symbols even where the study used another organism, and not in the table's order.

Genes (10): BCOR, COPB2, CREB1, CUL7, FAM3C, MYH11, PATJ, RAB32, SSR3, TOMM22
Column: ijmm-41-03-1419.nxml--Gene
Caption: cullin 7 (CUL7); and signal sequence receptor 3 (SSR3). Detailed information is listed in **Table III**  Top 10 differentially expressed genes ranked by their betweenness centrality valueBCORCOPB2CREB1MYH11FAM3CINADLRAB32TOMM22CUL7SSR3

Paper: PMC5819940
